Paper: PMC3111339
Source: Rummagene, which extracts columns of genes from supplementary tables. Genes are given as human symbols even where the study used another organism, and not in the table's order.

Column: 1471-2350-12-68-S1.DOC-0-Gene
Caption: assay probes was essentially as described for array-MLPA [27]. The target sequences on chromosomes **1**  Additional file 1Table S1: Probe sequence for chromosomal aneuploidy  Click here for file
Genes (58): PCP4 IL2 HSPA13 RPS6KA3 SERPINB2 USP25 IFNG DIS3 PPEF1 DCLK1 APP ARHGEF7 HERC1 TSPY2 RRP1B NCAM2 SIM2 SS18 TFF1 LMO2 GRPR NFATC1 ABCC4 CCNA1 PRY IRAG2 DACH1 NBEA PMAIP1 SMAD9 AIFM1 SPRY2 TYMS OTC TPP2 CDY2A GRP TWSG1 MBP CD27 MC2R ING1 CIDEA PAK3 SOD1 TSPAN7 TIAM1 ACSL4 BRCA2 IL1A SMAD4 DKC1 RB1 MECP2 DMD IL4 MOCOS SRY
